Paper: PMC8421423
Gene lists read by software from the paper's tables and supplementary files (Rummagene). Names were converted to human gene symbols, whatever the organism studied; row order is not kept.

Column: 41467_2021_25512_MOESM4_ESM.xlsx-MS-MS_Data-Gene_names
Genes (21): ACTG1 AKT2 AKT3 ATP5F1B COPB2 DIMT1 ELOC HRNR HUNK KIF11 KRT1 KRT10 KRT14 KRT4 KRT9 NAA50 NDUFV1 NLK POLDIP2 TSSK4 YWHAE
